Paper: PMC12041266 (part 12 of 14)
Source: Rummagene, which extracts columns of genes from supplementary tables. Genes are given as human symbols even where the study used another organism, and not in the table's order.

Column: 41467_2025_59427_MOESM4_ESM.xlsx-FuncAnnoCluster-Unnamed_200
Genes (16): DNAJC19, E2F3, EXO5, BMPR2, ZNF571, ZNF799, STK4, EEF2K, HDAC4, ZKSCAN4, ZNF761, PHF21A, ZNF354A, ZNF302, SNRPC, HNRNPDL

Column: 41467_2025_59427_MOESM4_ESM.xlsx-FuncAnnoCluster-Unnamed_201
Genes (17): UBE2Q2, ZNF500, GLIS1, HDAC5, ZNF404, ZNF429, HSP90AB1, ADAMTS7, LMX1B, ZNF302, DDX60, COA4, ZSCAN9, KLF10, NPTXR, SLC38A2, ZNF850

Column: 41467_2025_59427_MOESM4_ESM.xlsx-FuncAnnoCluster-Unnamed_202
Genes (16): ZFP36L1, ZNF354B, CEBPB, ZNF433, HSPA9, FLT1, MYO18A, ZNF644, PKMYT1, ZKSCAN1, HJURP, ZC3H14, KLF12, TRIM62, SMYD2, E2F7

Column: 41467_2025_59427_MOESM4_ESM.xlsx-FuncAnnoCluster-Unnamed_203
Genes (16): ZNF425, DNAJC27, ZKSCAN1, DTX3L, PNPT1, PSTK, ZBTB21, SRSF7, GLIS2, TCFL5, DRD4, ZNF883, MCM7, KLF13, CEBPE, ZNF793

Column: 41467_2025_59427_MOESM4_ESM.xlsx-FuncAnnoCluster-Unnamed_204
Genes (16): KSR1, VEZF1, ENY2, UQCC2, RORA, FHIT, ZNF667, PHF21B, ZNF761, ZBTB18, ZNF675, ACTR3, MLXIP, MAST3, SRSF1, BCL9L

Column: 41467_2025_59427_MOESM4_ESM.xlsx-FuncAnnoCluster-Unnamed_205
Genes (15): RAI1, ZBTB18, TTF1, ETV3, DNAJC15, DGKH, ADAMTS7, KCNIP3, DNMT3A, MAK16, DDX42, DLX2, ZBTB17, ZKSCAN4, RCC1L

Column: 41467_2025_59427_MOESM4_ESM.xlsx-FuncAnnoCluster-Unnamed_206
Genes (15): KLF15, CARF, ZNF181, SAP18, MKKS, VEZF1, ZNF423, ZNF793, CHD5, CHTOP, COP1, RAP1A, ILKAP, NOTCH1, ACSF3

Column: 41467_2025_59427_MOESM4_ESM.xlsx-FuncAnnoCluster-Unnamed_207
Genes (16): IRAK1, SNRPB2, ARHGAP35, ETV5, GLO1, ZNF429, RABGGTB, SMAD4, BRSK1, CHD1, CRLS1, ZNF302, EIF5B, NOP16, FOXJ2, KSR1

Column: 41467_2025_59427_MOESM4_ESM.xlsx-FuncAnnoCluster-Unnamed_208
Genes (16): SMYD2, FOXQ1, NKX6-1, HIGD2A, HK1, FANCL, TFDP2, NPEPL1, DCAKD, KLF2, DTX3L, GRK5, FOXO1, NOP16, HNRNPA1, BLM

Column: 41467_2025_59427_MOESM4_ESM.xlsx-FuncAnnoCluster-Unnamed_209
Genes (16): NOTCH1, DDX55, TAF5L, KLF5, NFKB2, PIK3C2B, ZNF425, STK36, NOP58, NUP155, COQ3, HOXA10, ELF4, GGPS1, ZKSCAN1, TRAF4

Column: 41467_2025_59427_MOESM4_ESM.xlsx-FuncAnnoCluster-Unnamed_210
Genes (16): YRDC, CBX3, ZNF639, ABCC6, ZNF516, KSR1, HNRNPA3, GLIS1, KMT2A, EEF2K, ZNF667, ZNF300, TEF, IRAK2, HMGN5, MFHAS1

Column: 41467_2025_59427_MOESM4_ESM.xlsx-FuncAnnoCluster-Unnamed_211
Genes (16): SALL1, ITGA3, SUPT5H, KCNIP3, ZNF613, UBE2Q2, MAP2K6, LONRF3, STK38, GLIS2, COQ2, GNL3L, TNKS, HUNK, POLR1B, ZNF514

Column: 41467_2025_59427_MOESM4_ESM.xlsx-FuncAnnoCluster-Unnamed_212
Genes (16): MYO18A, ZBTB18, TDRD3, RAI1, PGK1, AMACR, DNMT3A, YEATS2, SALL2, GLO1, PEX1, HNRNPAB, ZKSCAN4, ZNF638, ZNF853, IRF5

Column: 41467_2025_59427_MOESM4_ESM.xlsx-FuncAnnoCluster-Unnamed_213
Genes (16): KMT2B, TRAF5, ARHGAP23, RBMX, ZFP30, SCYL2, BCL2, NACA, ZNF875, ZBTB17, VEZF1, PML, RIPK1, ZNF429, LONRF1, DARS1

Column: 41467_2025_59427_MOESM4_ESM.xlsx-FuncAnnoCluster-Unnamed_214
Genes (15): ZNF850, TGFBR2, ARPC3, KIF3C, CYCS, CHTOP, MBIP, PSTK, ZNF423, SALL3, RABGGTB, YEATS2, CEBPB, KLF5, ZNF516

Column: 41467_2025_59427_MOESM4_ESM.xlsx-FuncAnnoCluster-Unnamed_215
Genes (15): ACTR3, CAMTA1, BCL3, ZNF195, ZBTB16, ARPC3, GMPR, POLR3D, ZNF302, BIRC5, ZNF83, PIN4, TRAF4, ACTA2, MARK4

Column: 41467_2025_59427_MOESM4_ESM.xlsx-FuncAnnoCluster-Unnamed_216
Genes (14): NOVA2, ZNF84, CEBPE, BCL2, MYH3, UBE2T, RAB6B, ZNF514, ZNF639, DEGS1, TNFRSF11A, ZNF425, FOXN3, ZC3H14

Column: 41467_2025_59427_MOESM4_ESM.xlsx-FuncAnnoCluster-Unnamed_217
Genes (15): ZBTB42, DNAJA2, VARS1, PKMYT1, PIN4, ZZEF1, PEX6, ZNF667, ZNF85, RP9, MCUR1, ZC3H15, POLR1B, BHLHE40, MKKS

Column: 41467_2025_59427_MOESM4_ESM.xlsx-FuncAnnoCluster-Unnamed_218
Genes (14): HK1, MAP2K6, ZNF775, ZKSCAN4, PHF21A, NFKB2, ZNF516, EIF3J, ZNF875, ZNF300, ZNF569, KSR1, OAS3, ZNF506

Column: 41467_2025_59427_MOESM4_ESM.xlsx-FuncAnnoCluster-Unnamed_219
Genes (15): ZNF326, DCAKD, GLIS1, L3MBTL4, HSPA9, MRPL4, POLR3F, MYH9, MYD88, MLXIPL, TBX20, KDM5A, BIRC5, ZKSCAN1, ZNF423

Column: 41467_2025_59427_MOESM4_ESM.xlsx-FuncAnnoCluster-Unnamed_220
Genes (14): ZFP69, ZNF568, ZNF302, ZBTB18, MXI1, HEBP2, PHF21B, UBE2F, ZNF514, HSP90AB1, MCM2, KDM5C, DDX55, SNRNP48

Column: 41467_2025_59427_MOESM4_ESM.xlsx-FuncAnnoCluster-Unnamed_221
Genes (15): CNOT7, PRPS2, FLT1, TRIM56, ABCC6, GLIS2, RP9, RBM25, PPP6C, E2F2, HMGN2, ZBTB17, NKX6-1, UBE2B, PPIL4

Column: 41467_2025_59427_MOESM4_ESM.xlsx-FuncAnnoCluster-Unnamed_222
Genes (15): ZNF300, NACA, MRPL3, STK36, ZNF566, MCM7, BRPF3, BNC2, E2F3, MKI67, HDAC4, SLFN5, ZNF875, HSPA4, HUNK

Column: 41467_2025_59427_MOESM4_ESM.xlsx-FuncAnnoCluster-Unnamed_223
Genes (15): HMGN3, ZNF429, BNC2, FANCL, MAFF, CAMK2D, ZKSCAN1, PEX1, RASL10B, MCM7, NUDT5, ZNF500, RNFT2, TMEM223, MCM2

Column: 41467_2025_59427_MOESM4_ESM.xlsx-FuncAnnoCluster-Unnamed_224
Genes (15): TRIM56, MRPL2, STK38, BCL3, IKZF3, E2F7, MIDEAS, ZBTB16, DARS1, HDAC5, ACSF3, PDXK, FHL1, HMGN1, ZBTB18

Column: 41467_2025_59427_MOESM4_ESM.xlsx-FuncAnnoCluster-Unnamed_225
Genes (15): SMYD2, PHF11, SRC, TGFBR2, NUFIP1, RNFT2, ARRB1, GTF2I, TCFL5, FHL1, GNAO1, MRPL1, PIR, SMAD2, ZNF609

Column: 41467_2025_59427_MOESM4_ESM.xlsx-FuncAnnoCluster-Unnamed_226
Genes (14): RPS18, ZNF425, NFE2L3, ACTA2, RESF1, MFHAS1, NFXL1, ZNF684, MGRN1, HDAC5, ZBTB17, DDX42, VPS4B, MLXIP

Column: 41467_2025_59427_MOESM4_ESM.xlsx-FuncAnnoCluster-Unnamed_227
Genes (14): SP6, ZNF320, COA6, SUMO1, GNAL, NUFIP1, MYH3, ATP1A3, RPE, ZZEF1, ZNF667, SMAD4, ADAR, ZNF181

Column: 41467_2025_59427_MOESM4_ESM.xlsx-FuncAnnoCluster-Unnamed_228
Genes (15): BSPRY, BRPF3, PIAS4, HIBCH, TPPP, GNL3L, ZBTB42, FOXJ2, PEX6, ZNF529, TENT4B, PPM1L, ZNF536, NT5C2, DPF1

Column: 41467_2025_59427_MOESM4_ESM.xlsx-FuncAnnoCluster-Unnamed_229
Genes (15): BCKDHA, KLF2, ZFP69, ZKSCAN4, HSPD1, RHEB, FRRS1, AFF4, ZNF440, OAS3, ZBTB16, LHX4, ZNF721, SUMO2, U2AF1

Column: 41467_2025_59427_MOESM4_ESM.xlsx-FuncAnnoCluster-Unnamed_230
Genes (15): EPHB2, ZNF681, ZBTB45, MGRN1, MMP2, NFXL1, MYH9, ZNF775, KLF5, IRF2BPL, NR4A3, CDK4, DNMT3B, ZNF423, ERBB4

Column: 41467_2025_59427_MOESM4_ESM.xlsx-FuncAnnoCluster-Unnamed_231
Genes (15): TEF, SP9, PLA2G4B, RESF1, MKNK2, HDAC9, RPE, ZNF644, UBE2T, H2AC7, ZNF302, PLEKHM1, MCM2, CCNL1, FOXN3

Column: 41467_2025_59427_MOESM4_ESM.xlsx-FuncAnnoCluster-Unnamed_232
Genes (15): REPIN1, ZBTB42, ZBTB38, BNC2, MAPK4, SPDL1, NDUFC2, NSMCE2, NPTX2, UBE2N, ZNF853, SUMO1, SUPT5H, PRPS2, SP6

Column: 41467_2025_59427_MOESM4_ESM.xlsx-FuncAnnoCluster-Unnamed_233
Genes (14): NDUFC1, POLR2A, ZNF536, ZNF529, CEP290, SMAD6, ZKSCAN1, MYO10, U2AF1, SLFN5, KRT8, ARRB1, H2AC4, GNAS

Column: 41467_2025_59427_MOESM4_ESM.xlsx-FuncAnnoCluster-Unnamed_234
Genes (14): SUB1, NFKB2, ZNF506, CAMK2D, GLRX2, ZNF775, MAP3K10, ZBTB45, THOC1, ZNF761, DRD4, LBH, CDC42BPG, SUMO2

Column: 41467_2025_59427_MOESM4_ESM.xlsx-FuncAnnoCluster-Unnamed_235
Genes (14): CSNK2B, DNMT3B, GTF3A, ZNF300, TRIM62, SP9, MAP3K13, PDXK, MLXIPL, SLC25A16, ZNF500, ZNF529, HDAC8, LIMK1

Column: 41467_2025_59427_MOESM4_ESM.xlsx-FuncAnnoCluster-Unnamed_236
Genes (14): KDM5A, SMDT1, MITF, SRC, VDAC3, ZNF862, ZNF407, DTX3L, ZBTB18, HDAC9, ATP2B3, UBE2K, MYBL2, ZFP69

Column: 41467_2025_59427_MOESM4_ESM.xlsx-FuncAnnoCluster-Unnamed_237
Genes (14): ZNF526, NR4A3, VPS4B, LEMD3, ZNF644, POLR2K, ZBTB17, VDAC2, RAB5A, REPIN1, CDC42BPB, SLC25A19, DST, KDM5C

Column: 41467_2025_59427_MOESM4_ESM.xlsx-FuncAnnoCluster-Unnamed_238
Genes (14): DNMT3A, GALK1, TAGLN2, BRPF3, ATP1A3, POLR2A, LRRFIP1, TRIT1, ZNF404, TLX3, BNC2, TRIM44, CHDH, GTF2F2

Column: 41467_2025_59427_MOESM4_ESM.xlsx-FuncAnnoCluster-Unnamed_239
Genes (14): NDUFS5, ABCD4, ZNF644, HIC1, RPH3AL, YEATS2, THRA, ZNF506, NT5C2, RBM33, WARS2, VDAC1, FANCL, TRAF4

Column: 41467_2025_59427_MOESM4_ESM.xlsx-FuncAnnoCluster-Unnamed_240
Genes (14): EID2B, BCORL1, ZNF761, MYO1E, SAP30, ZBTB16, RNF24, ZNF500, MIDEAS, HSPD1, ZNF639, MAFF, DYRK4, PFDN2

Column: 41467_2025_59427_MOESM4_ESM.xlsx-FuncAnnoCluster-Unnamed_241
Genes (14): BMPR2, ZNF91, ZZEF1, CDC42BPG, ZNF638, MTFR2, FHL1, ZNF883, CASZ1, BHLHE40, ZNF862, ERBB4, KDM6B, MAPK11

Column: 41467_2025_59427_MOESM4_ESM.xlsx-FuncAnnoCluster-Unnamed_242
Genes (14): PFKL, CNBP, CYB5B, MAF, PFDN4, CHD5, DHX8, UTP15, ZNF761, ZNF516, MKNK2, HSP90AB1, ZFP69, NFE2L3

Column: 41467_2025_59427_MOESM4_ESM.xlsx-FuncAnnoCluster-Unnamed_243
Genes (14): CDC42BPB, RPH3AL, FLT1, SP6, TNFAIP3, MAPK4, VEZF1, CNOT7, SLC25A4, P2RX5, NUCLEOLIN, DHX9, RBM15, BIRC5

Column: 41467_2025_59427_MOESM4_ESM.xlsx-FuncAnnoCluster-Unnamed_244
Genes (14): P4HA2, H4C12, MCM7, TFDP2, CPPED1, ZC3H6, DCUN1D4, UTP11, RUMY1, SNRPA1, SLC12A4, LHX4, KLF2, SBK1

Column: 41467_2025_59427_MOESM4_ESM.xlsx-FuncAnnoCluster-Unnamed_245
Genes (14): KLF2, ZNF775, PPP1R15A, IRF2BPL, RHEB, ERCC2, MYO10, DNMT3A, ZNF639, PML, MAST3, RP9, ZNF558, HTATSF1

Column: 41467_2025_59427_MOESM4_ESM.xlsx-FuncAnnoCluster-Unnamed_246
Genes (14): PFKL, SP9, TRIT1, ZC3H7A, KCNJ11, POMK, POLR1B, ZNF557, NSRP1, ZNF638, ZBTB3, PLA2G4A, DDX42, PIR

Column: 41467_2025_59427_MOESM4_ESM.xlsx-FuncAnnoCluster-Unnamed_247
Genes (14): SP6, KRAS, NDUFB6, KLF5, ZNF638, BRWD3, ZNF799, CDC42BPG, AHDC1, ZC3H7B, ZNF516, CHD5, ETV3, PGBD1

Column: 41467_2025_59427_MOESM4_ESM.xlsx-FuncAnnoCluster-Unnamed_248
Genes (14): ETV5, BIRC5, ABCE1, ZNF529, RAD54L2, POLR1C, MCM2, SRC, ZNF738, PCBP1, PLEKHM1, CHD1, LIMK1, LDB1

Column: 41467_2025_59427_MOESM4_ESM.xlsx-FuncAnnoCluster-Unnamed_249
Genes (14): MGAT4A, SFPQ, DNAJA2, ZNF516, THRA, NDUFB4, ZNF407, ZNF536, ZNF514, HK1, ATP2B3, LMX1B, TRIM56, MIER1

Column: 41467_2025_59427_MOESM4_ESM.xlsx-FuncAnnoCluster-Unnamed_250
Genes (14): ZNF639, ZNF875, DNMT3B, MIDEAS, BIRC5, NDUFB3, PIK3C2B, SCAP, PPP1R15A, CDC42BPB, LHX4, ZNF433, DNAJA2, ASXL2

Column: 41467_2025_59427_MOESM4_ESM.xlsx-FuncAnnoCluster-Unnamed_251
Genes (14): ARL5B, SYMPK, HSPE1, ZNF613, HMGB3, NUP50, NDUFB1, ZNF526, HDAC4, L3MBTL4, ZNF514, ASXL2, ZNF675, ZNF775

Column: 41467_2025_59427_MOESM4_ESM.xlsx-FuncAnnoCluster-Unnamed_252
Genes (14): MAP3K13, EEF2K, LYAR, AHDC1, HDAC5, PDCD2, ZNF875, TRIT1, CHD5, PDHB, ZNF638, ZNF793, ZNF404, ZNF613

Column: 41467_2025_59427_MOESM4_ESM.xlsx-FuncAnnoCluster-Unnamed_253
Genes (14): MFF, WARS2, PDCD2, HDAC4, BLM, L3MBTL4, CEBPB, SNRNP48, ARRB1, ZNF644, SP9, EGR1, UBE2Q2, ZNF516

Column: 41467_2025_59427_MOESM4_ESM.xlsx-FuncAnnoCluster-Unnamed_254
Genes (14): CPM, MYO18A, SNRNP48, RNF5, AHDC1, RP9, CEBPE, ZNF385A, HMGB1, ZNF853, DLX2, XRCC5, HDAC5, MYO1E

Column: 41467_2025_59427_MOESM4_ESM.xlsx-FuncAnnoCluster-Unnamed_255
Genes (14): SNRPA1, KMT2A, SRC, BMPR2, CEBPB, ZNF883, HDAC4, PSTK, ZNF853, XRCC1, HSPD1, MAPK11, SEC24D, CHD1

Column: 41467_2025_59427_MOESM4_ESM.xlsx-FuncAnnoCluster-Unnamed_256
Genes (13): KMT2B, NMI, ACTR3, DAGLA, ZNF761, SLC25A27, METAP1, CEBPE, IRF2BPL, PFKL, MGRN1, NSRP1, HDAC5

Column: 41467_2025_59427_MOESM4_ESM.xlsx-FuncAnnoCluster-Unnamed_257
Genes (13): ERBB4, KLF10, MACROH2A1, AIMP1, ZBTB42, CEBPB, SRSF1, ZNF850, ZNF529, AHDC1, EIF5B, P2RX5, BNC2

Column: 41467_2025_59427_MOESM4_ESM.xlsx-FuncAnnoCluster-Unnamed_258
Genes (13): PANK4, PHF21A, SBK1, ITGB3BP, ETFRF1, MT1X, ZBTB45, FHL1, ZBTB9, KLF12, SIX2, MAK16, CEBPE

Column: 41467_2025_59427_MOESM4_ESM.xlsx-FuncAnnoCluster-Unnamed_259
Genes (14): MCM2, SPON1, BCL7B, ERCC2, IKZF3, MKKS, TRIM62, PDSS1, APIP, HDAC9, BST2, GTF3C6, HDAC8, FOXO1

Column: 41467_2025_59427_MOESM4_ESM.xlsx-FuncAnnoCluster-Unnamed_260
Genes (14): ZBTB42, MT2A, KSR1, CCT6A, SLFN5, SLC25A25, RFESD, KLF13, ZNF526, GLIS1, FZR1, DNAJA2, ZC3H6, HDAC9

Column: 41467_2025_59427_MOESM4_ESM.xlsx-FuncAnnoCluster-Unnamed_261
Genes (14): MT1X, ZNF609, MPHOSPH10, POLR2A, ZBTB45, HDAC5, ZFP36L1, DTX3L, MLXIP, POMK, PPP6C, TP53INP2, ZNF404, DCAKD

Column: 41467_2025_59427_MOESM4_ESM.xlsx-FuncAnnoCluster-Unnamed_262
Genes (14): RPS20, SAP18, GLIS2, KSR1, CEBPB, RO60, KRAS, DDX55, IKZF3, ZNF506, HDAC8, HERC2, ZNF644, CYB5B

Column: 41467_2025_59427_MOESM4_ESM.xlsx-FuncAnnoCluster-Unnamed_263
Genes (14): USP16, LRRFIP1, ZNF606, ABCE1, ABCC6, ADAMTS2, HDAC9, HMBOX1, NUBP1, SNRPB2, ATXN1L, CALM1, USP45, NDUFA8

Column: 41467_2025_59427_MOESM4_ESM.xlsx-FuncAnnoCluster-Unnamed_264
Genes (13): ZNF883, HUNK, MT2A, ZNF195, SAP18, HNRNPA1, DPF1, ZNF529, RCOR2, ORC6, DNMT3A, POLR2A, MGME1

Column: 41467_2025_59427_MOESM4_ESM.xlsx-FuncAnnoCluster-Unnamed_265
Genes (13): NDUFA5, ZNF609, ARAP3, CHORDC1, TP53INP2, PEX1, ZNF407, ATXN1, ZNF761, CALM2, CEBPE, E2F2, H2AZ2

Column: 41467_2025_59427_MOESM4_ESM.xlsx-FuncAnnoCluster-Unnamed_266
Genes (13): KLF10, E2F3, RPS24, NOP58, ZNF526, ZNF606, VEZF1, ZNF506, NDUFA2, TRIM27, POLDIP3, HNRNPDL, DARS1

Column: 41467_2025_59427_MOESM4_ESM.xlsx-FuncAnnoCluster-Unnamed_267
Genes (13): KLF12, TP73, DNMT3B, ZNF500, ZNF721, ORC3, HNRNPA3, ATXN1L, CHEK2, MAK16, NDUFA1, ARAP1, TGFBR2

Column: 41467_2025_59427_MOESM4_ESM.xlsx-FuncAnnoCluster-Unnamed_268
Genes (13): ZNF862, TOP2B, NT5C3A, CHORDC1, KLF13, HSPE1, EXO5, SAP18, POMP, KCNIP3, BSN, ZNF429, KLF15

Column: 41467_2025_59427_MOESM4_ESM.xlsx-FuncAnnoCluster-Unnamed_269
Genes (13): E2F7, VEZF1, PJA1, TRIM27, ZNF404, SRSF1, E2F2, TNS3, HNRNPAB, ZNF425, ACTA2, SOD2, INTS13

Column: 41467_2025_59427_MOESM4_ESM.xlsx-FuncAnnoCluster-Unnamed_270
Genes (13): ZNF667, ETV3, PTPN14, TRIT1, AGAP9, SCAPER, MLXIP, ZNF721, ZNF644, HSPD1, CETN2, ARL4D, E2F3

Column: 41467_2025_59427_MOESM4_ESM.xlsx-FuncAnnoCluster-Unnamed_271
Genes (13): KLF2, KCNIP3, SEPHS1, ZFP2, TRAF4, UQCRHL, MYH3, GRIK3, ARID1B, POLD1, ZKSCAN4, POLR2H, EDIL3

Column: 41467_2025_59427_MOESM4_ESM.xlsx-FuncAnnoCluster-Unnamed_272
Genes (13): PML, AGAP6, NSMCE2, UTF1, BSN, ZNF500, ZNF423, VLDLR, PEX6, CNBP, WARS2, TRA2A, PGM1

Column: 41467_2025_59427_MOESM4_ESM.xlsx-FuncAnnoCluster-Unnamed_273
Genes (13): SAP18, AGAP5, EBF4, ZNF302, CCDC59, SSBP1, KLF15, KLF5, ZNF883, ZFP2, AKAP12, ZNF862, OAS3

Column: 41467_2025_59427_MOESM4_ESM.xlsx-FuncAnnoCluster-Unnamed_274
Genes (13): THAP4, SLIRP, SYNCRIP, ZNF639, RALY, SYT11, ZNF761, NKX6-1, FOXJ2, E2F7, EBF4, ETV5, MYH9

Column: 41467_2025_59427_MOESM4_ESM.xlsx-FuncAnnoCluster-Unnamed_275
Genes (12): ZNF808, ZNF638, HNRNPA1, TFDP2, ADAMTS7, PTPN14, THAP4, ZNF300, MCM2, ABCE1, POLR2K, POLR3D

Column: 41467_2025_59427_MOESM4_ESM.xlsx-FuncAnnoCluster-Unnamed_276
Genes (12): NOVA2, ILKAP, ZKSCAN1, MLXIP, KLF2, PRPS2, ELF4, TTC14, POLR1B, SLC25A33, THAP6, UBXN7

Column: 41467_2025_59427_MOESM4_ESM.xlsx-FuncAnnoCluster-Unnamed_277
Genes (13): NEIL2, THAP6, ZBTB18, POLR2M, HNRNPA3, DNAJA2, ZNF639, RAC1, PML, SLC25A36, SLFN5, TRAF5, EIF5B

Column: 41467_2025_59427_MOESM4_ESM.xlsx-FuncAnnoCluster-Unnamed_278
Genes (10): NOP58, ZNF516, ZNF837, CAMK2D, UTP14A, TRIM62, EIF3J, SMAD2, KCNIP3, KLF5

Column: 41467_2025_59427_MOESM4_ESM.xlsx-FuncAnnoCluster-Unnamed_279
Genes (10): PDXK, CSNK2B, DTX3L, CNBP, ZNF514, UTP14C, ZBTB17, POLR3F, ZNF738, NIFK

Column: 41467_2025_59427_MOESM4_ESM.xlsx-FuncAnnoCluster-Unnamed_280
Genes (11): IRF5, ASXL2, MT1F, CCDC59, SMAD4, PDCD2, RP9, NCOA2, RALB, GGPS1, ZNF181

Column: 41467_2025_59427_MOESM4_ESM.xlsx-FuncAnnoCluster-Unnamed_281
Genes (11): CCT2, CASZ1, SRC, SUCLG2, ARID3A, ZNF875, ZNF613, ZBTB16, KSR1, SNRNP48, FOXJ2

Column: 41467_2025_59427_MOESM4_ESM.xlsx-FuncAnnoCluster-Unnamed_282
Genes (12): PPIL4, FOXN3, TSHZ1, CASZ1, HNRNPAB, ZHX2, L3MBTL4, CEBPB, VPS4B, ESF1, PTPN14, DST

Column: 41467_2025_59427_MOESM4_ESM.xlsx-FuncAnnoCluster-Unnamed_283
Genes (12): UBE2L6, KLF2, PABPC4, OMA1, PML, DHX9, ATP1A3, ITGA3, NFKB2, MCM2, ZNF850, CAMK2D

Column: 41467_2025_59427_MOESM4_ESM.xlsx-FuncAnnoCluster-Unnamed_284
Genes (12): RPAP2, CCNH, PML, MKI67, KLF5, TRIM56, USP16, DNMT3A, NT5C2, MLXIPL, TSHZ1, PPHLN1

Column: 41467_2025_59427_MOESM4_ESM.xlsx-FuncAnnoCluster-Unnamed_285
Genes (12): SREBF2, ZFP69, OMA1, RNFT2, ZBTB3, KLF5, FOXI3, POLR3D, HSPD1, VEZF1, ZNF195, NUDT5

Column: 41467_2025_59427_MOESM4_ESM.xlsx-FuncAnnoCluster-Unnamed_286
Genes (12): NUFIP1, MAPT, ZNF738, RPAP2, CEBPE, CDC42, RABGGTB, IKZF3, HDAC11, NR4A3, ZMPSTE24, NOVA2

Column: 41467_2025_59427_MOESM4_ESM.xlsx-FuncAnnoCluster-Unnamed_287
Genes (12): ERBB4, NT5C3A, NOL7, ZNF609, USP16, CCNC, POLR3D, ZNF829, ZBTB3, TAF9, TLX3, DNAJA2

Column: 41467_2025_59427_MOESM4_ESM.xlsx-FuncAnnoCluster-Unnamed_288
Genes (12): NPEPL1, GNA11, NACA, EIF3J, ZNF195, ZMPSTE24, XIAP, RPS6KA5, IKZF3, ASXL2, ZBTB42, ZNF708

Column: 41467_2025_59427_MOESM4_ESM.xlsx-FuncAnnoCluster-Unnamed_289
Genes (11): ZBTB45, MKNK2, POLR3F, TRAF4, ZNF706, RELA, MGRN1, HERC2, MAFF, ZNF609, ZNF829

Column: 41467_2025_59427_MOESM4_ESM.xlsx-FuncAnnoCluster-Unnamed_290
Genes (12): ZNF703, ZNF606, RNF8, ZNF708, RGS12, BHLHE40, HDAC8, ZNF639, RPS18, MAPK4, SLX4, ZNF613

Column: 41467_2025_59427_MOESM4_ESM.xlsx-FuncAnnoCluster-Unnamed_291
Genes (11): ZBTB42, MYO10, SNRNP48, ZNF823, CHEK2, POLR1B, NFE2L3, ESF1, CUX1, REPIN1, NUAK1

Column: 41467_2025_59427_MOESM4_ESM.xlsx-FuncAnnoCluster-Unnamed_292
Genes (12): ZNF638, ZNF506, SP6, NAALAD2, POLR3G, CHEK2, U2AF1, ZNF706, RBMX, CDC42BPG, EXOSC9, DPF1

Column: 41467_2025_59427_MOESM4_ESM.xlsx-FuncAnnoCluster-Unnamed_293
Genes (12): PPIL4, ZNF536, ZBTB45, TRAF5, CCT8, TBX20, ZNF700, ZNF850, LIMK1, TRIM27, DPF1, ZNF703

Column: 41467_2025_59427_MOESM4_ESM.xlsx-FuncAnnoCluster-Unnamed_294
Genes (11): DPH3, ZNF516, MXI1, ZNF721, ATP2B3, NABP1, RAN, RNF7, HIVEP2, EXOSC3, CCNH

Column: 41467_2025_59427_MOESM4_ESM.xlsx-FuncAnnoCluster-Unnamed_295
Genes (12): SAP18, RNF5, LYAR, CCNL1, ZNF823, BIRC5, RPL26L1, CDC42BPB, PIN4, CCT5, EPHB2, FOXI3

Column: 41467_2025_59427_MOESM4_ESM.xlsx-FuncAnnoCluster-Unnamed_296
Genes (11): TRIT1, CCNL1, HDAC11, ABT1, LHX4, REPIN1, E2F2, TSNAX, ZBED3, NAALAD2, ZNF514

Column: 41467_2025_59427_MOESM4_ESM.xlsx-FuncAnnoCluster-Unnamed_297
Genes (11): ZNF506, ZNF700, ZFP2, RP9, EPHB1, RANBP1, ZNF775, CCNC, E2F3, EGR1, WARS2

Column: 41467_2025_59427_MOESM4_ESM.xlsx-FuncAnnoCluster-Unnamed_298
Genes (11): ACTN2, ZNF500, DTNA, IKZF3, HIVEP2, H2BC7, MYO1E, SP9, POLD1, ZNF875, EBF4

Column: 41467_2025_59427_MOESM4_ESM.xlsx-FuncAnnoCluster-Unnamed_299
Genes (10): E2F7, NSMCE2, MCM7, MAPK11, MICAL2, ZNF500, LCP1, NPM1, ZNF609, RIMKLB

Column: 41467_2025_59427_MOESM4_ESM.xlsx-FuncAnnoCluster-Unnamed_300
Genes (11): PFKL, KRT8, CAVIN1, THRA, ZBTB9, ZNF862, MLXIP, ZNF606, ZNF837, LYAR, L3MBTL4

Column: 41467_2025_59427_MOESM4_ESM.xlsx-FuncAnnoCluster-Unnamed_301
Genes (11): HLA-A, CHEK2, P2RX5, MCM2, MTA3, SPEN, MIDEAS, H2BC5, SUB1, ACER2, ZBED3

Column: 41467_2025_59427_MOESM4_ESM.xlsx-FuncAnnoCluster-Unnamed_302
Genes (11): SBK1, POLR2K, DPF1, TFAM, HMGB3, NFYB, TRMT13, TRIM56, ZNF181, MAPK8IP1, NUS1

Column: 41467_2025_59427_MOESM4_ESM.xlsx-FuncAnnoCluster-Unnamed_303
Genes (11): SUB1, CHD5, TRIM27, BCORL1, EGR1, TRIM44, ERCC2, FOXJ2, APOBEC3B, PLEKHA2, PRPS2

Column: 41467_2025_59427_MOESM4_ESM.xlsx-FuncAnnoCluster-Unnamed_304
Genes (11): SPAG1, TNFAIP3, CSNK2B, ARID3A, HDAC4, RPH3AL, ZNF721, H2BC4, MICAL2, TP73, CASZ1

Column: 41467_2025_59427_MOESM4_ESM.xlsx-FuncAnnoCluster-Unnamed_305
Genes (11): SOD2, ZBTB9, KDM4B, ZCCHC12, ANP32A, MIS18A, ADAR, CCNL1, POMK, VDAC3, RNFT2

Column: 41467_2025_59427_MOESM4_ESM.xlsx-FuncAnnoCluster-Unnamed_306
Genes (11): VDAC2, DHX9, RNF24, KLF2, HNRNPA2B1, COL18A1, HMGB1, HDAC5, KRAS, ACER2, ABT1

Column: 41467_2025_59427_MOESM4_ESM.xlsx-FuncAnnoCluster-Unnamed_307
Genes (11): ZFP2, NUFIP1, TAGLN2, OTUD7A, CDC42BPG, TCEA1, AFF3, KLF5, ABCE1, TRMT13, FOXG1

Column: 41467_2025_59427_MOESM4_ESM.xlsx-FuncAnnoCluster-Unnamed_308
Genes (11): ZNF808, TP73, EBF4, KIAA1958, CHD1, CANT1, TSHZ1, VDAC1, RAN, CNBP, TEF

Column: 41467_2025_59427_MOESM4_ESM.xlsx-FuncAnnoCluster-Unnamed_309
Genes (9): TWIST2, ZNF613, BCORL1, ZNF181, COL18A1, PPM1L, ZNF354A, TENT4B, PCLO

Column: 41467_2025_59427_MOESM4_ESM.xlsx-FuncAnnoCluster-Unnamed_310
Genes (10): TOP2B, ZNF529, EPHA2, TOMM5, FRRS1, ZNF837, CDC42BPB, LMCD1, ZNF853, TWIST1

Column: 41467_2025_59427_MOESM4_ESM.xlsx-FuncAnnoCluster-Unnamed_311
Genes (10): ZNF407, TXN, CASZ1, ZNF354B, OLA1, ZNF850, LRP1, TRIT1, ZHX2, SUB1

Column: 41467_2025_59427_MOESM4_ESM.xlsx-FuncAnnoCluster-Unnamed_312
Genes (9): ZHX3, KLF2, MGRN1, BEX1, TFAM, HTATSF1, MPHOSPH6, SIX2, TSLIG1

Column: 41467_2025_59427_MOESM4_ESM.xlsx-FuncAnnoCluster-Unnamed_313
Genes (9): MSS51, ZSCAN9, ZNF808, BCORL1, RPAP2, DHX8, DNMT3B, PML, PPM1N

Column: 41467_2025_59427_MOESM4_ESM.xlsx-FuncAnnoCluster-Unnamed_314
Genes (9): ZNF526, KLF5, MED12L, RPE, KIN, ZHX2, CASZ1, DHX9, CWC25

Column: 41467_2025_59427_MOESM4_ESM.xlsx-FuncAnnoCluster-Unnamed_315
Genes (9): ZNF738, TTF1, ZNF780B, EXO5, ANP32A, ZBTB3, ZHX3, DCUN1D4, ZBTB42

Column: 41467_2025_59427_MOESM4_ESM.xlsx-FuncAnnoCluster-Unnamed_316
Genes (9): TXN, U2AF1, ANO6, XIAP, BASP1, ZNF404, DNAJA2, DHX9, ZNF829

Column: 41467_2025_59427_MOESM4_ESM.xlsx-FuncAnnoCluster-Unnamed_317
Genes (9): HTATSF1, FOXG1, ARHGDIA, HBA2, MYBL2, ZNF708, CRIP2, ASXL2, ZBTB45

Column: 41467_2025_59427_MOESM4_ESM.xlsx-FuncAnnoCluster-Unnamed_318
Genes (9): ZNF613, ZNF644, CRIP3, ZNF84, SRI, TSHZ1, HBA1, ZBTB3, COMMD8

Column: 41467_2025_59427_MOESM4_ESM.xlsx-FuncAnnoCluster-Unnamed_319
Genes (9): PGBD1, COX5B, LRRFIP1, TWIST2, PDCD2, H2AC7, HDAC8, MSS51, COMMD9

Column: 41467_2025_59427_MOESM4_ESM.xlsx-FuncAnnoCluster-Unnamed_320
Genes (9): NUAK1, ZNF385A, SNRNP48, HDAC9, H2AC4, TWIST1, ZNF703, KIN, PTS

Column: 41467_2025_59427_MOESM4_ESM.xlsx-FuncAnnoCluster-Unnamed_321
Genes (8): PITPNM1, ZNF883, REPIN1, PCBP1, LMO7, ZNF853, TXN, MIER1

Column: 41467_2025_59427_MOESM4_ESM.xlsx-FuncAnnoCluster-Unnamed_322
Genes (9): PITPNM2, METAP1, ZNF823, MIER1, SLX4, RPAP1, POLR2A, ZNF761, MAP7D1

Column: 41467_2025_59427_MOESM4_ESM.xlsx-FuncAnnoCluster-Unnamed_323
Genes (9): ZNF700, ZNF780B, ZNF506, KLF10, SCAP, ZNF850, GPC1, CMPK1, HTATSF1

Column: 41467_2025_59427_MOESM4_ESM.xlsx-FuncAnnoCluster-Unnamed_324
Genes (7): RPAP2, MARCHF3, ZNF500, HIVEP2, PPIG, SYMPK, ATP23

Column: 41467_2025_59427_MOESM4_ESM.xlsx-FuncAnnoCluster-Unnamed_325
Genes (8): PPIA, DMRT3, ZNF862, KLF12, XIAP, LYAR, H3C2, MED12L

Column: 41467_2025_59427_MOESM4_ESM.xlsx-FuncAnnoCluster-Unnamed_326
Genes (8): ZBTB3, KLF13, SLC25A25, MIS18A, ZCCHC8, CRIP2, STAT5A, H3C4

Column: 41467_2025_59427_MOESM4_ESM.xlsx-FuncAnnoCluster-Unnamed_327
Genes (8): ZNF829, EGR1, ZCCHC7, LYAR, CRIP3, POLR2K, TCEA1, DNMT3A

Column: 41467_2025_59427_MOESM4_ESM.xlsx-FuncAnnoCluster-Unnamed_328
Genes (8): STAT5A, ZNF708, FOXF2, ZNF354A, RAI1, TRIM44, COX5B, VEZF1

Column: 41467_2025_59427_MOESM4_ESM.xlsx-FuncAnnoCluster-Unnamed_329
Genes (8): IRAK1, ZNF354B, CDT1, XRCC5, CYB5B, COMMD8, PTS, ETV3

Column: 41467_2025_59427_MOESM4_ESM.xlsx-FuncAnnoCluster-Unnamed_330
Genes (7): PARP14, COMMD9, RPH3AL, ZSCAN9, CALD1, EGR1, ARID1B

Column: 41467_2025_59427_MOESM4_ESM.xlsx-FuncAnnoCluster-Unnamed_331
Genes (8): ZNF703, PGRMC1, KLF15, JADE2, ZBTB9, RIPK1, RNF24, XRCC5

Column: 41467_2025_59427_MOESM4_ESM.xlsx-FuncAnnoCluster-Unnamed_332
Genes (8): ETV5, SLX4, ZNF83, MIER1, ID1, XRCC1, KCNIP3, LLPH

Column: 41467_2025_59427_MOESM4_ESM.xlsx-FuncAnnoCluster-Unnamed_333
Genes (8): CDC42BPG, ZNF823, ZC3H14, H2BC18, ID4, NMI, TSNAX, ZNF84

Column: 41467_2025_59427_MOESM4_ESM.xlsx-FuncAnnoCluster-Unnamed_334
Genes (8): H2BC12, CNBP, AIMP1, ZNF85, ZNF700, BCL9L, SCD5, RCOR2

Column: 41467_2025_59427_MOESM4_ESM.xlsx-FuncAnnoCluster-Unnamed_335
Genes (8): SMAD4, ZBTB9, DMRT3, TP73, HIVEP2, ENPP2, H2BC13, CDC42BPB

Column: 41467_2025_59427_MOESM4_ESM.xlsx-FuncAnnoCluster-Unnamed_336
Genes (8): SFPQ, CSRNP1, CPPED1, NANOS1, BST2, NUP155, LYAR, MIS18A

Column: 41467_2025_59427_MOESM4_ESM.xlsx-FuncAnnoCluster-Unnamed_337
Genes (8): CCT6A, ZCCHC12, ZNF354A, STAT5A, CBX3, APLP1, H2BC15, KLF2

Column: 41467_2025_59427_MOESM4_ESM.xlsx-FuncAnnoCluster-Unnamed_338
Genes (8): EGR1, ZNF354B, MPHOSPH10, CPSF3, LMO2, HIP1, PML, TFDP2

Column: 41467_2025_59427_MOESM4_ESM.xlsx-FuncAnnoCluster-Unnamed_339
Genes (8): FOXF2, LMO7, CITED2, RPS20, GALNT13, PTCH1, SETBP1, TRIT1

Column: 41467_2025_59427_MOESM4_ESM.xlsx-FuncAnnoCluster-Unnamed_340
Genes (8): CALM1, SUPT5H, ELF4, AMY2B, XRCC5, SLFN13, PFKL, SCML1

Column: 41467_2025_59427_MOESM4_ESM.xlsx-FuncAnnoCluster-Unnamed_341
Genes (8): KLF5, ZNF91, SMAD6, ZSCAN9, RCOR2, C1QBP, PARP14, ZNF639

Column: 41467_2025_59427_MOESM4_ESM.xlsx-FuncAnnoCluster-Unnamed_342
Genes (8): ADAM15, JADE2, SYT11, LMCD1, ZNF638, CALM2, ZBTB9, TDRD3

Column: 41467_2025_59427_MOESM4_ESM.xlsx-FuncAnnoCluster-Unnamed_343
Genes (8): NCOA2, ID1, ZNF738, ARHGAP23, RPS24, ZNF516, TATDN3, LMX1B

Column: 41467_2025_59427_MOESM4_ESM.xlsx-FuncAnnoCluster-Unnamed_344
Genes (8): MGAT4A, ZNF83, BEX5, LUC7L3, ID4, UBE2T, SREBF1, ZCCHC8

Column: 41467_2025_59427_MOESM4_ESM.xlsx-FuncAnnoCluster-Unnamed_345
Genes (8): TSC22D4, ZNF84, RBMS1, RCOR2, DNAJA2, TP73, BHLHE40, ZCCHC7

Column: 41467_2025_59427_MOESM4_ESM.xlsx-FuncAnnoCluster-Unnamed_346
Genes (8): UBE2N, ZNF85, FOXD2, ASXL2, TOP2B, PSMD14, ZNF514, TP73

Column: 41467_2025_59427_MOESM4_ESM.xlsx-FuncAnnoCluster-Unnamed_347
Genes (8): ZHX2, CSRNP1, INTS13, ZCCHC9, ZNF613, ENPP2, GNAS, IRF5

Column: 41467_2025_59427_MOESM4_ESM.xlsx-FuncAnnoCluster-Unnamed_348
Genes (8): PDE8A, UBE2K, CCDC120, DTX1, ZNF875, ZCCHC12, PDCD2, ZHX3

Column: 41467_2025_59427_MOESM4_ESM.xlsx-FuncAnnoCluster-Unnamed_349
Genes (8): YWHAE, COMMD1, DTX2, LIG1, AHDC1, PPP1R11, HIP1, SNRNP48

Column: 41467_2025_59427_MOESM4_ESM.xlsx-FuncAnnoCluster-Unnamed_350
Genes (8): LMO2, KDM5A, ZNF853, PPHLN1, CITED2, DNAJC24, CETN2, MCM2

Column: 41467_2025_59427_MOESM4_ESM.xlsx-FuncAnnoCluster-Unnamed_351
Genes (8): SREBF2, DTX4, KDM5C, CEBPB, ZNF808, CDO1, GRIK3, LMTK3

Column: 41467_2025_59427_MOESM4_ESM.xlsx-FuncAnnoCluster-Unnamed_352
Genes (8): RBM25, VLDLR, COMMD4, SEC24D, ZNF195, ACOT13, RASGRP2, SCML1

Column: 41467_2025_59427_MOESM4_ESM.xlsx-FuncAnnoCluster-Unnamed_353
Genes (8): CEBPE, TOX3, MIDEAS, LIG4, METAP1, ZFP36L1, AKAP12, C1QBP

Column: 41467_2025_59427_MOESM4_ESM.xlsx-FuncAnnoCluster-Unnamed_354
Genes (8): CDKAL1, DDX42, LMCD1, SYNCRIP, RAI1, ZNF850, GTF3C6, ZNF780B

Column: 41467_2025_59427_MOESM4_ESM.xlsx-FuncAnnoCluster-Unnamed_355
Genes (8): DPY30, PANK4, LMO7, ZNF808, NCOA2, COP1, TAF9, MYCBP

Column: 41467_2025_59427_MOESM4_ESM.xlsx-FuncAnnoCluster-Unnamed_356
Genes (8): MAT1A, SREBF1, ZBTB42, ADAR, SIPA1L1, MAN2A1, RELA, SPON1

Column: 41467_2025_59427_MOESM4_ESM.xlsx-FuncAnnoCluster-Unnamed_357
Genes (8): RFESD, ZBTB45, STBD1, SDHD, RELB, HMGB1, LONRF3, TSC22D4

Column: 41467_2025_59427_MOESM4_ESM.xlsx-FuncAnnoCluster-Unnamed_358
Genes (7): FOXD2, ADAM15, MT1X, UBXN7, AFF4, REPIN1, LONRF1

Column: 41467_2025_59427_MOESM4_ESM.xlsx-FuncAnnoCluster-Unnamed_359
Genes (8): TAF1D, TCEAL7, ZHX2, LMX1B, TENT4B, NUDT5, RAC1, ZC3H14

Column: 41467_2025_59427_MOESM4_ESM.xlsx-FuncAnnoCluster-Unnamed_360
Genes (8): IKZF3, PURA, POLR2A, UTP14A, ZHX3, ZC3H15, GNAZ, IRF2BPL

Column: 41467_2025_59427_MOESM4_ESM.xlsx-FuncAnnoCluster-Unnamed_361
Genes (8): COMMD1, MYBL2, SMAD2, PSMD14, ZNF506, H3-3A, CUX1, NUBP1

Column: 41467_2025_59427_MOESM4_ESM.xlsx-FuncAnnoCluster-Unnamed_362
Genes (8): UTP14C, LRRFIP1, SMAD4, PPHLN1, POLD1, SERTAD2, NUDT3, DTX2

Column: 41467_2025_59427_MOESM4_ESM.xlsx-FuncAnnoCluster-Unnamed_363
Genes (8): NCOA2, RTRAF, CPSF3, SREBF2, TBX20, RBM33, SLC1A6, NFU1

Column: 41467_2025_59427_MOESM4_ESM.xlsx-FuncAnnoCluster-Unnamed_364
Genes (8): ZFP36L1, MT2A, TEFM, ATXN1L, CCT2, COMMD4, UTP15, PHF11

Column: 41467_2025_59427_MOESM4_ESM.xlsx-FuncAnnoCluster-Unnamed_365
Genes (8): MXI1, SREBF1, FOXB1, NFXL1, KDM6B, TOX3, ZNF609, RAI1

Column: 41467_2025_59427_MOESM4_ESM.xlsx-FuncAnnoCluster-Unnamed_366
Genes (8): ZNF780B, COP1, ZHX2, E2F2, ARNT2, RBM15, SMAD6, RPS6KA5

Column: 41467_2025_59427_MOESM4_ESM.xlsx-FuncAnnoCluster-Unnamed_367
Genes (8): E2F3, CAVIN1, MYCBP, UTP11, BSPRY, PABPC4, MAN2A1, HERC2

Column: 41467_2025_59427_MOESM4_ESM.xlsx-FuncAnnoCluster-Unnamed_368
Genes (8): PLA2G4A, RELA, POLR2H, COMMD1, ZNF606, NR4A3, NFYA, LONRF3

Column: 41467_2025_59427_MOESM4_ESM.xlsx-FuncAnnoCluster-Unnamed_369
Genes (8): RPS6KA2, PPHLN1, MAN2B1, NFYB, LONRF1, ETV3, ZNF500, RELB

Column: 41467_2025_59427_MOESM4_ESM.xlsx-FuncAnnoCluster-Unnamed_370
Genes (7): SYP, NDUFV2, KDM5A, DMRT3, ETV5, MTA3, CHEK2

Column: 41467_2025_59427_MOESM4_ESM.xlsx-FuncAnnoCluster-Unnamed_371
Genes (8): KDM5C, TCEAL7, DPF1, TCEA1, H2BC18, E2F7, ZC3H14, SREBF2

Column: 41467_2025_59427_MOESM4_ESM.xlsx-FuncAnnoCluster-Unnamed_372
Genes (8): ZNF354A, PURA, TCFL5, CHORDC1, MAPT, THRA, ZC3H15, ACTA2
